Paper: PMC8185225
Source: Rummagene, which extracts columns of genes from supplementary tables. Genes are given as human symbols even where the study used another organism, and not in the table's order.

Column: mmc2.xlsx-The_Colon_Cancer_qCSC_Signature-The_Colon_Cancer_qCSC_Signature
Caption: PKH26Positive qCSCs. ∗ITM2C is a paralog of revSC-enriched Itm2b (see also Figure S1 and **Data S1**)  Data S1. The colon cancer quiescent cancer stem cell signature, related to Figure 3 and 4
Genes (251): CFB, SLC5A1, IYD, LYZ, PLEKHG1, C1orf116, LAMC2, SLC40A1, PI3, BAMBI, LINGO1, CCL28, TMPRSS3, RPS6KA2, CCND1, MYO5A, HOMER2, CES2, PRSS35, CDKN1A, IGFL2, CDKN2B, PIGR, CEACAM6, SEMA6A, GJB3, NICOL1, DKK4, PRDM1, AOC1, CHPF, DIRAS2, PCDH1, PPL, LIPH, FOXQ1, GGT6, IL1B, SUSD6, KLK10, PTPRN2, FOSL2, ACER2, LCN2, CST1, BCAS1, SPNS2, ZBTB7C, HPGD, CDHR5, TTC22, MALL, CEACAM5, TFAP2C, PLAC8, BDKRB2, TMED9, GBP3, UNC5B, STS, KRT80, IL18, CA13, MICAL2, LAMB3, SLC16A9, HLA-C, TRANK1, SAMD4A, UPK2, DMBT1, ARHGEF37, ZFP36L1, SYNPO, KLF2, DLX6, MSX2, TOR4A, ADRA2A, ADAM19, SHH, ALDH3B2, MUC17, LGALS9, TMEM45B, CD59, CTSE, IL17RE, IGSF8, SGMS2, CEACAM7, AHNAK2, RNF186, CD55, SLC26A3, CDA, SERPINB8, TREML2, TP53INP2, TENT5A, MUC3A, PNPLA2, RBP2, CDC50A, NECTIN4, ZMAT3, CXCL14, MSN, GPR137B, CLIC5, UNC93B1, PDZK1IP1, PRR15, GPX3, ITGA3, REN, TFF1, TMEM9B, TLR3, TGFA, MMP15, NRP2, SMPD3, BCO1, MGLL, MUC13, ST3GAL1, PLAUR, GSN, RNASE6, LYST, ZNF319, KRT19, B4GALNT3, CREB3L1, LPAR5, FMN1, ABHD2, LAMA3, ATP10B, IFI27, TSPAN8, INHBB, CDH17, ZNF185, FUT3, KRT20, SLC44A4, CLSTN2, H4C3, APOBR, P3H2, PPP1R14D, SEMA3B, NBL1, CTSB, LRATD1, GPR153, FLRT3, REG4, FPR3, FXYD3, SEMA3C, SAMD9, INPP5D, CST3, SEZ6L2, SLPI, EMP1, MDFI, S100A11, PITPNC1, IKZF2, RNASE1, HMOX1, CLIC3, TFF2, PNKD, TSPAN18, KDELR3, ZNFX1, TRIM29, CCPG1, CCDC68, COXFA4L3, CTSS, RNASEL, SLC35A1, PLK2, CTSD, GPC1, SBSPON, QSOX1, S100A4, B3GNT3, SH3BGRL3, MR1, TIMP2, F3, TTC39A, TMBIM1, DHRS9, RTN4RL1, B3GALT5, PRKACB, KLK6, SERINC2, SLC6A20, FAM3D, CLU, EPAS1, PTPRH, LGALS3BP, LANCL3, SYTL2, TNFSF15, LY6G6C, TFF3, SDR16C5, CD82, SOD3, NTRK2, CYP4F2, FER1L6, CYP4F3, C6orf132, HFM1, GRN, SRPX2, LGALS3, PDP1, TACSTD2, DLX5, CCDC170, GPRC5A, AKAP12, HEPH, ABAT, SDCBP2, PMEPA1, PCP4, JUNB, MEP1A, FHL2, LSR, ITM2C, ITGB4, NMNAT2, PHGR1, TIMP1, CEACAM1
